Paper: PMC5733060
Gene lists read by software from the paper's tables and supplementary files (Rummagene). Names were converted to human gene symbols, whatever the organism studied; row order is not kept.

Column: Table1.XLSX-Sheet1-Unnamed_4
Caption: time point. At 2 h post-infection, 30 genes were differentially expressed in infected cells; **1**  List of genes that are differentially expressed at each time-point. Genes that have an adjusted p-value of <0.05 and a fold change >1.5 are deemed to be differentially expressed. Genes highlighted in yellow play a role in inter-related pathways oxidative phosphorylation and mitochondrial dysfunction  Click here for additional data file
Genes (489): MAML2, SF3B1, BCLAF1, DEPDC7, REXO4, P3H4, CSTF3, UBTF, DCHS1, ZBTB40, UEVLD, LIN7C, MRPL27, PPM1A, KRTCAP2, VHL, LAMTOR3, ANKRD13B, HSD17B10, CD3G, ORMDL3, LY96, RNASEK, TMTC1, CCDC167, LAGE3, UBA1, ZNF593, ESRRA, ISLR, HINT2, SLTM, TMEM129, SPAG1, PYCR1, SGCA, CEP112, RFX8, UBXN7, USP33, HSPA4, EIF4A1, UBASH3A, PLAC9, ATP5MG, SIVA1, COX8A, ANAPC11, KRT33B, NDUFA2, GPR176, HDHD5, LOC730098, PHC3, MED31, PLA2G4A, NF1, SPINT3, WTAP, MME, C15orf61, SMAD1, C9orf72, COX7A2, P4HA1, NDUFB2, RNF152, C1orf54, TMEM154, VCAM1, UBN2, MRPL14, CNOT7, UBL5, TRIM23, ANKRD39, NDUFA11, NDUFC1, NAMPT, BBLN, LRRC58, SPRY1, SLC5A10, STMN2, MRPL54, SWI5, CEP57L1, CRIP1, AAMDC, GAS2L3, ORC5, MDP1, RPS28, ASB6, CHCHD5, S100A13, CSDE1, SPHK1, DLL3, NOX5, IL6ST, ZSWIM1, PNPLA2, ZNF428, MTLN, ATP6V1F, CORO7, ADAMTS2, PDCD10, BZW1, IFI27L2, UQCC5, DST, SP9, REX1BD, ANKRD36, NFAT5, MT1E, AGRN, CCDC34, CCL11, PAFAH1B3, RUMY1, WIZ, DPM3, ZNF135, SNX8, YBEY, FURIN, CHCHD10, PTMS, ENTREP3, CALR, DYRK1A, NDUFB3, CHMP1B, RECQL5, MCRIP1, DDT, RCAN1, ZNF302, RPP21, TXNDC17, RPS27, PALM2AKAP2, ABHD18, STAMBP, NME4, CREB3L1, ZNF566, RPS15, MFN1, CLDN14, KMT5B, HCFC1R1, ELOB, H4C3, RPS15A, TBC1D25, TDG, DCAF6, COL5A3, ATF1, RO60, IFIT3, USP48, NUDT6, CEP170B, NDUFB6, C3orf18, NIBAN2, RUMY4, CYRIB, NPM3, DBI, ATP5IF1, COX7A1, CASP8, SBDS, CA12, RTL8A, ATOX1, COX17, NAA16, MARCHF6, SPACA9, DCUN1D1, GNAI2, PPIG, SNX25, PACSIN3, TRA, NAT14, DUSP4, METTL6, RND2, DDB1, LENG1, AP5S1, SCIN, TSPAN11, TRIR, RBX1, FDX2, PHF1, TMEM214, KAT7, BAG4, RABAC1, C11orf87, NDUFB11, ADNP, STON1, TM4SF19, SNRPG, NIPSNAP3A, RNF181, C17orf75, MARCHF2, FXYD1, COX16, ROMO1, CIC, NDUFA13, COX6C, TRAM1L1, HDAC4, U2AF2, UBA2, LRRCC1, NOP10, TAF1D, NFIA, FAM53B, ATP5ME, RIN3, TRAPPC2L, ZNF444, HMCES, SLC27A5, GATD1, RPL29, NRDE2, PHF20L1, PRRT3, ZNF536, SMIM8, FAM161A, CD44, COX6A1, SIM1, LSM7, EXOG, MLLT10, OST4, CCDC107, BOLA2B, NUFIP2, POLR2F, HNRNPA3, LRRC40, PPP6R1, CDC25C, PYCARD, SACK1H, BRI3, COX20, RNF19A, CCT8, NDUFB7, PRPF19, HNRNPA1, GAA, PNKD, ATP5F1E, ZNF329, SOD3, TMEM229A, NICOL1, CXCL5, ZBTB8A, MAPK8IP1, SORCS2, RPS6KA3, TBC1D10B, SEMA3D, TRAPPC13, CCL13, CDC42BPB, NACC1, PAFAH1B2, TCEA1, BLID, DDX59, RPS21, C1orf122, NAIP, COPS2, UQCR10, RPS13, ARID4A, TBCB, NUDT1, KIF1C, KRT18, THOC3, MAP1B, COX7C, TSSC4, NDUFAF8, ANXA2R, ATP5MC1, TIMM13, TRAPPC5, ROCK1, MT2A, CD302, ZDHHC12, CAMK2D, COX5B, SPAG5, UBE2C, SERF1B, ARID4B, TWF1, RAVER1, CALD1, JOSD2, LBR, TUT7, SRSF11, H3-3A, UQCC2, MT1X, SNX29, PLAAT4, NDUFA12, CLPP, HERC2, PKM, RNF215, DNAJB14, LAMTOR2, LIPC, SEMA4C, ONECUT2, CTBP2, TMEM160, GPR183, ITGA7, DNPH1, KIF3A, MS4A6A, APOBEC3G, RPS29, NRG1, C12orf57, LIMS1, TRMT61A, RPA3, NDUFA3, BOLA2, CAMTA2, VN1R2, RPL35, BOLA3, ADIRF, ATP6V1C1, UBALD1, HIF1A, POLR3K, SLC35A2, PPP2R5B, LRIF1, CD28, ACYP1, QKI, NBPF1, NAA38, MANEA, LAMTOR4, ZNF20, CLASRP, DYNLL2, C19orf53, FOXL2, UXT, CMTM1, RBBP8NL, MRPS21, DNAJC2, MIX23, PHPT1, NDUFA7, CCDC124, HEATR3, SRP54, GMIP, RPL36A, PDCL, ATP5MF, ZNF629, RPL27A, MAP3K20, TXNDC12, CARMIL2, MAP2, FN1, CNPPD1, C1orf53, PIDD1, ZC3H11A, GOLGA6A, ACTR2, DYNLRB1, PPDPF, RECQL, SERF2, TMEM130, CPEB4, MDM2, POLR2I, DHRS11, TMEM258, TMEM256, SST, KCNK12, MT1A, KRT10, MAZ, MBD2, LRR1, KRTAP10-11, EID3, CDC45, PTPN23, CDK2AP2, TMEM223, HGF, SF3B5, POTEG, FAU, FBRS, PCBD1, TTC39C, FLYWCH2, ARHGAP11B, DICER1, ZNF417, MRPL53, NUPR1, COPS8, SLC35D1, SOX5, CALB2, RGPD8, ISG15, POU5F1, ATRX, UQCRQ, NHP2, MRPL33, MT1G, GNG5, MIF, RAB43, MYL5, MRPL41, NR4A2, COX14, NME1, SNRPF, TMA7, MGP, SLIRP, TRIOBP, ENO2, IFI27, CNFN, RTN2, NDUFA1, EVA1B, UPF2, CLDND2, CEP170, STIMATE, TOMM7, RPS26, FKBP2
